Paper: PMC11978811
Source: Rummagene, which extracts columns of genes from supplementary tables. Genes are given as human symbols even where the study used another organism, and not in the table's order.

Column: 41698_2025_891_MOESM1_ESM.pdf-11-twelve_chemoki_nes_signature
Genes (12): CCL18, CCL19, CCL2, CCL21, CCL3, CCL4, CCL5, CCL8, CXCL10, CXCL11, CXCL13, CXCL9

Column: 41698_2025_891_MOESM1_ESM.pdf-11-nine_chemokin_es_signature
Genes (9): CCR6, CD1D, CD79B, CETP, EIF1AY, LAT, PTGDS, RBP5, SKAP1

Column: 41698_2025_891_MOESM1_ESM.pdf-11-Tfh_cell_s_ignature
Genes (8): CD200, CXCL13, FBLN7, ICOS, PDCD1, SGPP2, SH2D1A, TIGIT

Column: 41698_2025_891_MOESM1_ESM.pdf-11-Th1_B_cell__signature
Genes (14): CCR5, CD38, CD4, CD40, CD5, CSF2, CXCR3, GFI1, IGSF6, IL1R1, IL1R2, IL2RA, MS4A1, SDC1

Column: 41698_2025_891_MOESM1_ESM.pdf-11-TLS_Cabrita__Signature
Genes (9): CCR6, CD19, CD79B, CETP, EIF1AY, LAT, PTGDS, RBP5, SKAP1

Column: 41698_2025_891_MOESM1_ESM.pdf-11-TLS_Germinal_C_enter_Mature
Genes (13): BACH2, BCL6, DOCK8, EBF1, IRF4, IRF8, MCL1, MEF2B, MEF2C, MYC, POU2AF1, SPIB, TCF3

Column: 41698_2025_891_MOESM1_ESM.pdf-12-MZB1
Genes (12): APOE, C1QA, C7, CD52, CXCL12, DERL3, IL7R, LUM, PIM2, PTGDS, SSR4, XBP1
